Source: Rummagene, which extracts columns of genes from supplementary tables. Genes are given as human symbols even where the study used another organism, and not in the table's order.

Genes (7): ARID1A SMARCA4 SMARCB1 SMARCC1 SMARCA2 PBRM1 SMARCE1
Column: epi-7-823.nxml--Name; epi-7-823.pdf-19-Name
Caption: the failure of formation of pluripotent cells (individual phenotypes outlined in more detail in **Table 1**)  Table 1. Roles of mSWI/SNF complex components in mammalian developmentARID1AINI1, SNF5SMARCD3SRG3-Smarce1PBRM1

Paper: PMC3427278
